Paper: PMC9110389
Gene lists read by software from the paper's tables and supplementary files (Rummagene). Names were converted to human gene symbols, whatever the organism studied; row order is not kept.

Column: 41467_2022_30179_MOESM4_ESM.txt--Unnamed_1
Caption: Supplementary Data 1
Genes (5): SUN3, SPAG4, SUN2, SUN5, SUN1
